Paper: PMC13659252
Gene lists read by software from the paper's tables and supplementary files (Rummagene). Names were converted to human gene symbols, whatever the organism studied; row order is not kept.

Column: v1.xml-TABLE_3-Locus_karyotype
Genes (5): HRAS, MYH7, PTPN11, RAF1, TPM1

Column: PD-46-1752-s001.docx-0-Locus_description
Genes (11): EVC, HRAS, JAG1, MYH7, PIK3CA, PTPN11, RAPSN, RIT1, SPTA1, TTN, WDR19
